Paper: PMC9732560
Gene lists read by software from the paper's tables and supplementary files (Rummagene). Names were converted to human gene symbols, whatever the organism studied; row order is not kept.

Column: Table_1.docx-0-Gene
Caption: the underlying mechanisms in which splicing factors are mediated need to be further investigated. **Table S1**  Click here for additional data file
Genes (11): RBMX, SRSF3, HNRNPD, LSM12, ESRP2, HNRNPL, HNRNPC, HNRNPK, SRSF5, SRSF1, HNRNPA1
